Gene lists read by software from the paper's tables and supplementary files (Rummagene). Names were converted to human gene symbols, whatever the organism studied; row order is not kept.

Genes (371): TRAPPC3 LMO7 CSNK2B POR EIF2B1 SASS6 SMU1 ZCCHC14 TM9SF3 ATG2B FAM162A CGN CCDC85C RPGRIP1L TCHP REEP5 TDRD3 SMG7 MYH10 FNBP1L MACF1 AMOTL1 PELP1 SIPA1L3 ENTR1 CCDC50 UBR4 TTLL4 DCPH1 EIF3H PPIB DDX56 NFRKB ZCCHC2 CEP135 TRIM9 WASHC2C NOC4L PPP1R13L SNU13 USP53 TJP1 TOP3B AURKB CAMSAP2 MAP2K3 STX7 STRN4 TP53 DIXDC1 PALLD OSBP MEIOC PRKAA1 TJP2 MRE11 ANKRD26 MINK1 CCDC102A NSF PGK1 GIGYF2 ARFGAP3 NDUFB5 MPHOSPH9 RRP12 MOV10 AZI2 MAP4K4 DTX3L KIF1B CCP110 SNAP47 SNX27 GLS SLMAP COLGALT1 EIF4E2 ARHGEF18 TIMM50 IMPDH2 CSPP1 ATP6V1H SLC7A1 ACTR1A XPNPEP1 FLII KIFBP ZNF598 CCDC88A PGRMC2 NCKAP1 ARHGDIA TAB3 CD81 CTTNBP2NL PDLIM7 CCDC88C VAMP3 MTRR NUP160 ATP6V1C1 PPP2R5D TRIP4 YME1L1 SAMD4B LZTS3 AGTPBP1 ARRB2 ATIC CC2D1A MLXIP TAB2 RFC2 SECISBP2 DAP3 BAG3 RC3H2 LMAN1 PPP6C CNOT2 MRPS27 PRDX2 SLC25A4 TUT4 MYCBP2 SRM GYS1 TMEM43 PDCD6IP DCP1B BROX RC3H1 GIGYF1 NRDC ARHGAP29 CADM1 ALMS1 OFD1 SIPA1L1 ANKRD17 RAPGEF6 TRIM26 CNOT4 PICALM CYLD SSX2IP RACGAP1 SH3RF1 UPF3B PGRMC1 AMPD2 CAPN1 TOP1 PARD3 CLPTM1 TXNL1 TMEM205 TXLNG KIAA1671 DIP2A NFX1 SH3RF3 ADSS2 RAB18 CSNK1A1 UTP6 CEP290 MAP7D3 SCLT1 SAV1 EDF1 CPAP TNIK TNRC6A DCUN1D5 PIBF1 CCDC138 WDCP MDH2 SIPA1L2 SNF8 AARS1 ABLIM1 LASP1 GNA11 POLR3D PEX1 APEH AXIN1 CNOT1 SNX9 PDZRN3 AMER1 SSR3 PCNT CAMSAP3 CEP192 DSP RIPK1 NCDN CEP131 AAAS SORBS1 PHLDB1 AMOT GNPDA1 PDCD2L USP9X COX6B1 OAT PLK1 PGM1 YTHDF1 TUBGCP3 IARS2 DVL2 KIF14 KIZ NEDD1 CBL NCK2 SACK1H TYMS XRN1 TXLNA BMP2K LIMCH1 AP1B1 RPF2 CEP152 CEP85 BRCA2 COPS2 SCO1 CLIP1 CCDC77 GPBP1 XPO7 CCDC18 TECR CEP85L BAIAP2 TNRC6C SESTD1 SEC31A HEATR3 NCBP1 RPS6KB1 CEP164 CSNK1E IQCC LARP4B PPA1 BCR MSN PDIA4 CSNK2A2 WDFY1 TNRC6B ARF5 PLEKHA5 CENPE TUT7 LETM1 BUB1 TRAPPC8 TRIP6 XPOT NCKAP5L PHB1 TBC1D10B NARS2 R3HDM1 CNOT11 TUBGCP2 TP53BP2 CLPTM1L CDK2 SAAL1 CAMSAP1 MIS18BP1 PIK3C2A CARS1 GAK SQSTM1 CTNNB1 TRIP11 N4BP2 TSC2 TANC1 MRPS2 USP14 JCAD GGA2 CLUH CKAP2 HELZ RHOG ERO1A CAPN2 ESRRG RAB2A CEP55 VAPA NCLN ATP5F1A KATNB1 ODF2 ESRRA NAV1 DHCR7 SNX17 LZTS2 LUZP1 DIAPH3 VDAC2 EIF4ENIF1 MARF1 TNIP1 SHMT2 CCHCR1 PROSER3 MAPK1 OBI1 KIF7 STRN LATS1 DCAF1 MCM2 USP54 H1-3 ISOC1 UTP15 STRIP1 SACM1L RPS12 BCCIP RAB8A AGL NEK4 PPP6R1 SHROOM3 KANK2 TBL2 BAX IDE GGA1 CCDC14 ABI1 LPP SMG8 GPBP1L1 GRK2 SLC39A14 PTPA VPS33A USP24 HAUS8 PKP4 GNAS PPP1R13B CEP128 TIMMDC1 ATP5MK IRAK1 UCHL1 AGAP3 CFAP97 APC DVL3
Column: media-2.xlsx-E_Interactions_by_condition-Unnamed_1

Genes (125): AAAS TP53 CPAP CSNK2B TANC1 CAMSAP1 AGAP3 BAIAP2 TAB2 SACK1H ARRB2 PALLD PDLIM7 DCP1B COX6B1 JCAD DAP3 PHB1 CFAP97 MDH2 SCO1 ESRRA SH3RF1 CCDC88C TRIM9 ALDOA SMG7 HELZ GIGYF1 CEP131 MRE11 KIF1B EIF4E2 MEIOC GIGYF2 PPP1R13L IRAK1 SIPA1L1 DVL2 AMOT BAG3 CCDC102A CEP85 DIXDC1 CSNK2A2 ATIC TUBGCP2 TRIP11 TXNL1 ZCCHC14 PFN1 PROSER3 USP53 CENPE CCDC138 ZNF598 SASS6 SESTD1 NEDD1 LZTS2 ARFGAP3 SHMT2 OFD1 TNRC6A MRI1 ENTR1 TJP1 HSD17B10 TUT7 SNU13 CYLD PIBF1 SHROOM3 GPBP1 CEP55 TJP2 KIAA1671 USP9X KIF7 DVL3 ORC4 SECISBP2 CGN NFX1 PPP1R13B TIMMDC1 CEP192 ATP5F1B COL1A2 CC2D1A KIZ YTHDF1 AXIN1 TNRC6C ESRRG ANKRD26 ALMS1 CEP164 SLMAP XRN1 MAPK1 PGK1 SH3RF3 SSX2IP CCDC14 ODF2 APC USP54 GRK2 SIPA1L3 KIF14 TNRC6B DSP MAP7D3 ATP5F1A SORBS1 WDCP ENO1 PDCD2L CEP135 ABLIM1 TXLNG CSNK1E RPGRIP1L RPS12
Column: media-2.xlsx-E_Interactions_by_condition-Unnamed_2

Genes (119): BAG3 ANXA5 MARF1 TNRC6C CEP290 BAIAP2 CFAP97 MRE11 ALMS1 KIZ SNU13 KIAA1671 CEP131 SIPA1L3 SYTL4 TNRC6B KIF7 RPGRIP1L TJP2 DVL3 CC2D1A PPP1R13L ZMPSTE24 SQSTM1 IRAK1 SLMAP CEP135 DNM2 LMO7 CAMSAP2 CGN MAP7D3 TNRC6A ALDOA PDLIM7 CSTPP1 GARRE1 NEDD1 PGRMC2 ENTR1 PARD3 LZTS2 ZNF598 YTHDF1 DVL2 AMOT SSX2IP OFD1 ESRRA ABLIM1 MRPS27 TNIK PREX1 BCR CAMSAP1 TXNL1 HAUS8 CYLD DSP PIBF1 SECISBP2 TUBGCP2 MDH2 ESRRG TAB2 CEP192 AGK ARRB2 TJP1 MAPK1 NFX1 AGAP1 CSNK2B TXLNG CSNK1E DIXDC1 DIP2A CEP85 AXIN1 AGAP3 SESTD1 TANC1 SHMT2 SIPA1L2 SIPA1L1 CCDC88C PHB1 WDCP MIF CENPE NEK4 APC RPS6KA3 ANKRD26 MEIOC PROSER3 KIF14 TP53 PGRMC1 CADM1 USP54 GRK2 CCDC102A PGK1 CEP164 GIGYF1 SH3RF3 CEP55 CCDC138 OAT PALLD CPAP ZCCHC14 SASS6 AGTPBP1 EIF4E2 NCKAP5L RIPK1 ZSWIM8
Column: media-2.xlsx-E_Interactions_by_condition-Unnamed_3

Genes (234): DIAPH3 OBI1 USP14 ATP5MK NCLN XPO7 PRKAA1 RRP12 GLS CDK2 RAB18 MYH10 STRN SNX27 DCUN1D5 NSF CCP110 SMG8 EIF3H BAX CNOT2 H1-3 CAPN2 TSC2 ARHGAP29 CNOT1 TBC1D10B CEP128 CEP152 MLXIP YME1L1 MOV10 NAV1 GAK KIFBP ABI1 MSN TTLL4 AGL N4BP2 LATS1 IQCC RC3H2 AURKB ERO1A CCHCR1 SNF8 APEH TMEM205 CTTNBP2NL CCDC77 TUBGCP3 AZI2 CD81 TMEM43 R3HDM1 BRCA2 PKP4 TDRD3 GNA11 TP53BP2 TCHP CLPTM1L BMP2K PPP6R1 STRN4 UBR4 RFC2 UTP6 MACF1 RAB8A NCK2 IDE WDFY1 LETM1 SMU1 UCHL1 PLEKHA5 TRIP4 CLUH NOC4L TIMM50 SCLT1 CARS1 VAMP3 CAPN1 TXLNA KANK2 DCPH1 XPOT PRDX2 NDUFB5 MAP4K4 NRDC GNAS AMPD2 EDF1 POLR3D ANKRD17 PDIA4 HEATR3 SEC31A NFRKB CSNK1A1 CEP85L DDX56 SLC25A4 TAB3 CCDC88A TUT4 NARS2 COPS2 LIMCH1 TRIM26 TNIP1 EIF2B1 PIK3C2A RACGAP1 CNOT4 RC3H1 GGA1 NCBP1 PPP2R5D RPS6KB1 TOP3B ISOC1 RHOG CLIP1 ACTR1A PEX1 OSBP CCDC50 AP1B1 AMOTL1 DCAF1 NCDN ARHGEF18 VPS33A MRPS2 AMER1 PHLDB1 SNX9 ATP6V1C1 LUZP1 PTPA GYS1 PPP6C WASHC2C USP24 CNOT11 TM9SF3 PGM1 IARS2 LASP1 LZTS3 XPNPEP1 TRIP6 SACM1L ATP6V1H IMPDH2 PICALM STX7 NCKAP1 PLK1 PPA1 TOP1 CLPTM1 SAAL1 SNAP47 MYCBP2 SAMD4B TYMS KATNB1 MCM2 EIF4ENIF1 CAMSAP3 SLC7A1 RAB2A CCDC18 VAPA PELP1 MINK1 AARS1 SAV1 LARP4B DHCR7 CCDC85C CSPP1 TRAPPC8 BCCIP LPP MTRR BROX NUP160 PCNT ARHGDIA UTP15 TBL2 SNX17 CTNNB1 PDCD6IP VDAC2 MIS18BP1 REEP5 SRM PPIB GPBP1L1 ATG2B UPF3B GNPDA1 TRAPPC3 MPHOSPH9 GGA2 FAM162A RAPGEF6 RPF2 CBL FNBP1L SLC39A14 ARF5 POR PDZRN3 ADSS2 COLGALT1 STRIP1 CKAP2 SSR3 DTX3L ZCCHC2 LMAN1 BUB1 MAP2K3 TECR FLII
Column: media-2.xlsx-E_Interactions_by_condition-Unnamed_4

Genes (7): COL1A2 MRI1 ORC4 PFN1 HSD17B10 ATP5F1B ENO1
Column: media-2.xlsx-E_Interactions_by_condition-Unnamed_5

Genes (12): CSTPP1 PREX1 RPS6KA3 DNM2 ANXA5 MIF SYTL4 ZMPSTE24 ZSWIM8 AGAP1 GARRE1 AGK
Column: media-2.xlsx-E_Interactions_by_condition-Unnamed_6

Genes (86): BAG3 PGK1 DIXDC1 DSP EIF4E2 TJP2 ABLIM1 TAB2 ALMS1 TJP1 CENPE KIF14 MRE11 CPAP SHMT2 TUBGCP2 MAPK1 CSNK2B SASS6 LZTS2 IRAK1 AXIN1 ZNF598 PDLIM7 SLMAP KIF7 NFX1 NEDD1 CEP192 ZCCHC14 CCDC138 MEIOC TNRC6C TXLNG CAMSAP1 AMOT TNRC6B SIPA1L3 GIGYF1 RPGRIP1L PROSER3 CEP135 CEP55 ANKRD26 PIBF1 WDCP MDH2 TNRC6A SSX2IP SH3RF3 CGN CEP164 GRK2 CCDC102A YTHDF1 SESTD1 TXNL1 SIPA1L1 MAP7D3 BAIAP2 APC PHB1 CEP85 ARRB2 KIZ TP53 OFD1 DVL2 ESRRG CEP131 PPP1R13L ESRRA CC2D1A KIAA1671 DVL3 CYLD CSNK1E USP54 PALLD TANC1 CFAP97 SNU13 SECISBP2 CCDC88C AGAP3 ENTR1
Column: media-2.xlsx-E_Interactions_by_condition-Unnamed_7

Genes (117): TUBGCP2 TXNL1 SHMT2 CEP135 HELZ AMOT ESRRA KIF1B TJP2 ATP5F1A CCDC102A ODF2 ZNF598 OFD1 ANKRD26 NEDD1 TAB2 CAMSAP1 SCO1 BAIAP2 EIF4E2 APC DCP1B IRAK1 ABLIM1 SLMAP KIAA1671 GRK2 SACK1H PDLIM7 TNRC6B SIPA1L1 YTHDF1 CGN RPS12 SMG7 XRN1 CEP85 GIGYF2 TJP1 CEP164 JCAD PPP1R13B DIXDC1 BAG3 DVL3 PPP1R13L ATIC NFX1 KIZ ALMS1 PROSER3 ESRRG COX6B1 GIGYF1 CFAP97 USP54 TRIM9 TXLNG CENPE LZTS2 SH3RF3 PIBF1 SORBS1 GPBP1 CSNK2B MEIOC SNU13 MAP7D3 SH3RF1 CCDC88C WDCP DAP3 CC2D1A ZCCHC14 ARFGAP3 AAAS CEP192 TNRC6C ARRB2 PALLD SASS6 AGAP3 CCDC14 SECISBP2 RPGRIP1L TANC1 CSNK2A2 ENTR1 CEP55 DSP USP9X MAPK1 SIPA1L3 MRE11 PHB1 KIF7 TRIP11 CPAP TP53 KIF14 TIMMDC1 CEP131 AXIN1 TNRC6A CYLD PDCD2L USP53 DVL2 CCDC138 SESTD1 MDH2 SSX2IP TUT7 CSNK1E PGK1 SHROOM3
Column: media-2.xlsx-E_Interactions_by_condition-Unnamed_8

Genes (106): SASS6 KIAA1671 MAP7D3 ESRRG NFX1 CGN TJP1 CCDC88C MEIOC TNRC6C PGRMC2 IRAK1 CSNK2B HAUS8 CADM1 AGAP3 ENTR1 SIPA1L1 AMOT SHMT2 OAT TXNL1 SSX2IP MRE11 PDLIM7 MRPS27 MDH2 LMO7 AXIN1 KIZ ANKRD26 GIGYF1 CYLD NCKAP5L LZTS2 SQSTM1 TANC1 WDCP PIBF1 SESTD1 CEP164 USP54 SIPA1L3 NEDD1 CPAP TAB2 CFAP97 ZNF598 PROSER3 TJP2 CCDC138 PALLD TNRC6B ALMS1 RIPK1 CEP135 DVL3 TNIK PGK1 KIF7 DVL2 BCR CENPE CAMSAP2 SECISBP2 KIF14 CEP131 APC PPP1R13L DIP2A PGRMC1 CC2D1A TNRC6A ZCCHC14 SLMAP TXLNG PARD3 ABLIM1 TP53 DSP TUBGCP2 CEP85 BAG3 AGTPBP1 ESRRA RPGRIP1L OFD1 GRK2 SNU13 MAPK1 PHB1 MARF1 CAMSAP1 CEP192 CSNK1E CEP55 DIXDC1 SH3RF3 CCDC102A BAIAP2 YTHDF1 ARRB2 EIF4E2 CEP290 NEK4 SIPA1L2
Column: media-2.xlsx-E_Interactions_by_condition-Unnamed_9

Paper: PMC11118412
